Paper: PMC8054196 (part 2 of 2)
Gene lists read by software from the paper's tables and supplementary files (Rummagene). Names were converted to human gene symbols, whatever the organism studied; row order is not kept.

Column: jitc-2020-002071supp005.xlsx-Cryptic_Peptides-Gene
Genes (973): EHBP1, MPG, RUFY3, NCF4, PIGN, GMFB, MED20, FKBP4, BST2, KCNH3, HP1BP3, NFATC3, PLPPR1, ZC3H11A, GCNA, GASK1B, NFX1, FBXO7, C17orf67, ZDHHC4, ZNF730, TPCN2, CIDEB, SLC4A2, CHST2, GREM1, ASTN1, ZBTB4, MUC2, DYRK3, UTP4, ATP6V1D, RPS10-NUDT3, KRT13, PDCD4, TBC1D10C, PRR14, TOP1, SLC26A11, RNF152, SLC38A10, ZNF875, FBXL7, ELOVL7, LINS1, SPG21, CCDC90B, LIX1L, TMEM45B, ZBTB17, FBXL12, CGRRF1, SORBS1, TOLLIP, ELANE, ALG14, ATG13, CLIP1, OCIAD1, OR10H1, ITGA1, THEM4, C7, RNF4, GEMIN6, ZFHX3, KCNQ5, KLHDC3, ELAPOR1, SRSF11, SPSB3, NLGN4Y, LAT2, U2AF2, SP9, NR3C1, PLTP, F7, CMTM6, GPRIN3, LINGO1, TRIM5, RSRC2, IL15, SCD5, PHACTR1, YIF1A, ELAPOR2, ALDH5A1, TOMM7, ICAM2, MPRIP, SRCAP, ADM, NECTIN2, TTI2, IL6ST, MN1, SEC31A, CTNND1, TNFRSF14, TCF4, FRYL, B3GNT5, C1QB, ERMARD, WNK1, ZNF333, PLAGL1, CNKSR2, YEATS2, SLF2, ZNF701, CNIH4, TNK2, KAT8, BDH1, SRP9, CUTA, MAP4, RDX, TUBB, APOD, RGS6, NLGN4X, SNX11, ACOT7, TSPAN18, PRSS8, KANK1, OIT3, NAA50, MBNL1, ENPP2, ATP6AP2, POM121C, RTRAF, RUNX1, YIPF3, UBL4B, NUCB2, VDAC2, ZNF146, CALM1, KLF4, MAX, NIPA2, HAUS6, ABCA3, SEC14L1, CCDC47, GDPD5, IMPACT, EMC3, SNX21, PTBP3, PPP2R2A, GDF15, CDC27, ELMO1, HNRNPC, ZNF260, THNSL1, BRD3OS, GRB14, APPBP2, RPL15, ZNF33B, MLLT3, SMOX, TMC8, PRRC2C, RRS1, TMC5, ZNF32, ARK2N, EPDR1, NR1I2, SIPA1L1, CYB5A, ZMYM6, ARFGAP2, MMADHC, DESI2, FMO1, SAT2, SMC3, HOXB3, FBXW5, VPS37B, SPOPL, CDK4, KLHDC8B, YTHDF3, ACSF2, ATP5MC3, POGLUT1, OMG, ACTN1, SERTAD2, ADCY9, ZNG1F, TXNIP, PKHD1L1, MORF4L2, ITCH, GAL3ST4, MAFB, NEDD1, MGAT4A, THAP2, CD74, PTPN11, ENG, WDR4, PLS3, TAF1B, FAM177A1, CALCRL, TAF3, PRKD3, NRSN2, RGP1, SRGAP2, FGFR1, ZBED8, PTGER4, CCSER2, TMEM184C, SPRY1, TRO, CD3E, AHDC1, MGA, ERRFI1, ADAMTS9, ZMYND8, CANT1, C8B, RNGTT, UGDH, AKAP7, NIPSNAP2, TFPT, FARS2, C1QTNF7, RASAL2, CFAP44, SPATA31F1, MED21, PCDHGA1, MIB1, PRG3, ERI2, FAM120AOS, USP21, GPM6B, ADNP, ANK2, AFAP1L2, THOC6, NPNT, TAF15, TNFAIP8, HEG1, USP24, GRN, NLRP1, SFTPA2, MFGE8, CPA3, PRPF8, APOBEC3G, TFEC, SLC6A4, STK40, ASS1, MRPL45, ARHGAP18, CNOT7, MAPRE3, TMEM63C, CLDN5, SLC9A1, LSM14A, NUPR2, TPM1, PAQR6, TMEFF2, RIC8A, SLC20A2, NID1, ZFP36L2, HELQ, SNCAIP, PITHD1, TNFAIP2, ARID2, UBE2D2, LTBP2, CUL5, ITLN1, PHC2, GGPS1, NXPE3, SLC35H1, AHSG, CMAS, APOBEC3F, ZNF75A, RGS5, FGF7, DACT1, LY6G6F-LY6G6D, ARV1, MEGF8, CD36, CDC42SE2, CDC42EP4, MBNL2, PIGF, ESAM, TASOR, EPHB6, CREB3, MTO1, CSMD1, CNST, GPATCH1, FUS, FAM107B, TIE1, TRAF2, RAB2A, WWP1, PCDH7, RASGRP3, CDH11, AIF1L, FCF1, SLC25A44, BTG1, TSC22D4, CXorf49, PEX16, PITX1, CXXC5, EGFL7, CTNNB1, SGCB, SLC4A11, CNTROB, CD28, CD14, MAPKBP1, JDP2, ARMH4, ATP13A4, BCHE, TUSC2, DSC2, H1-2, LAMA4, EMSY, BSDC1, CRYBG1, GZMA, DUS4L, SMC4, PARD6B, ZNF770, PDCD10, MSMO1, TMC4, SGMS2, DCN, CST7, OGN, PDE7B, NMRK2, DYRK1A, APOL4, TAOK2, RSPRY1, PDCL, CSRP3, CCDC126, RTL8A, FBXL4, NUTF2, RNF11, FRMD1, RALB, CCDC28A, OXNAD1, SYT6, CTNND2, FOXD1, GORASP2, LGALS8, CD24, BIRC3, SH3BP5, ZHX1-C8orf76, SEMA3C, C6orf62, YME1L1, RAB23, PTEN, CARD9, NSD3, ZNF134, PPP2R3A, CYRIA, TTLL5, APOE, TFG, PTPRM, UBR4, ATP11C, CYP1B1, CTSC, PEAR1, CLDN19, DUSP1, TINAG, MTIF2, RMI2, NR1H2, ZCCHC18, FASTKD1, TNFSF12-TNFSF13, MORF4L1, HNRNPK, MAPK10, NUMB, LMBR1L, GCOM1, DAAM1, SMARCA5, ZNF28, N4BP2L2, NCAPH2, WIPF1, PKIG, CAMK1D, CYTH2, TRIM2, RPL7A, PDZD2, ADARB1, PDE5A, USP45, FAM107A, CENPK, GPS1, TGM1, PRH1, CD79A, SYMPK, CNIH1, SUPT4H1, SCGB3A2, SMIM32, CLCN3, ASAP1, SPARCL1, SLIT3, EIF1, PIP5K1A, SCG5, BCL11A, SPTBN2, WNK3, SNRNP25, FOSL2, ATP2A3, EIF5, PARD3, SNRK, MYOT, AKR1A1, TMEM192, FNDC3A, ATF5, CTDSP2, PGR, TRIM73, IARS1, SLCO4C1, AP1AR, SLC30A8, ZNF311, ATXN1, MMS22L, COPS2, MYLK, CNOT10, METTL23, ERO1A, USP34, ELP1, CCDC88A, MANSC1, MYOM3, ROR1, PLEKHG1, TCAIM, THSD1, JMJD8, CREBL2, VLDLR, TGFBR1, PEX26, CDC50A, ATP1B1, CSK, ATXN7L3, SRGAP2B, IL2RG, RAP1B, ZNF614, LYN, RIPOR2, MSRB3, CES1, PATZ1, CD27, MPHOSPH10, PRMT7, KAT6A, RGS14, KRT10, EEF1B2, CBLN3, COL6A5, SFXN5, FHL2, PPARD, ZNF518B, YTHDF1, DHRS7B, POMP, AKAP6, ARPC5, IL18R1, EIF4G1, PTPRA, LYST, CRKL, SMARCAL1, ZYX, WAPL, CD34, TBATA, RASSF2, NDUFB2, SPAST, PYGB, MRPL24, RASSF5, PSAP, ABL1, ZNRF3, PLAAT1, COX20, FCGRT, DEFA5, AIP, PLEKHF2, BATF2, RAB1A, HNRNPR, CCDC68, SDF2L1, GPBP1, NCOA2, MAP3K11, FKTN, MRPS27, CCDC159, PLPP3, AK6, CCDC80, PELI2, FBXL3, SLC22A12, BCL2, TMEM187, PLEK2, CACTIN, P2RY2, RAB12, AZIN1, MAB21L2, GABPA, GPR137, CC2D2A, WARS1, EXTL3, CHD6, WASHC5, AP1G1, GPR157, CGNL1, CIT, MFN2, RARG, PKHD1, FCGR1A, NPR3, TAOK3, CFAP161, CLEC2B, PRSS58, PALMD, CD163L1, CARD8, FOXN1, PTPN13, ATG5, MYO1C, LAMB3, PSMC5, SBF2, TNFRSF21, PLIN2, RAD17, TMF1, RNF130, CNTNAP2, MPZL2, SLC39A9, SLC38A9, GPX1, VEGFB, PSME4, LTAP1, TMEM117, ZMIZ1, GNAS, C1RL, RPA1, YWHAZ, NBPF14, TTC9C, ZNF302, PRSS16, PHPT1, MFSD2B, ZNF432, FASTKD2, CCP110, PLEKHO1, SNX13, PI4KB, LOX, SRRD, AXL, UAP1, TLK1, SMS, PNKP, CYYR1, ZFAND6, HSBP1, ERCC6L2, NUMA1, SLC26A3, CD2, RPL36AL, MAST4, SLC6A6, DRAM2, SMOC1, EMC9, HAPSTR1, PIGW, HECW2, SMG6, RBM39, DOK4, SLC45A4, DOCK9, PTH2R, FXYD5, RNASET2, KRCC1, TLR1, PRDM4, CHFR, MAPK4, MAPK6, N4BP2L1, ZNF543, AKAP19, TMEM253, CHMP1A, WDHD1, GGACT, ZCWPW1, TMEM60, PTGES2, SMPDL3A, ZEB2, RABEPK, PPP1R15B, TMEM164, DNAJC14, TRIM62, ZNF750, SSR2, ANKRD44, TANK, CD44, PITPNC1, NEDD8-MDP1, STAG3, GARRE1, OSTF1, C4B, BIRC2, NPLOC4, NDUFA12, TGOLN2, DICER1, LY6E, PIAS2, LRRFIP2, CRISPLD2, HSD17B4, DSEL, DOCK1, SOCS4, SLC25A26, LAGE3, FHIP2B, GCSAM, ST18, MREG, RNF10, RXRB, PTPRK, PRPF39, CTCF, NT5C2, CLEC10A, GPR35, SEMA3E, JOSD2, MGAT1, IP6K1, SLC38A1, GSDMC, VPS8, NUP214, CD163, TUBGCP6, ATOSA, LDLRAD4, ZNF568, ZNF394, DDX3X, ARHGEF11, AP3M1, EFCAB14, FBXO5, ACVRL1, LBHD1, EBI3, STK16, PEAK1, UBA5, ERBIN, ATP10D, TPD52L2, KIF5A, TXNDC17, ATF7IP, SHROOM2, MACF1, INTS12, RREB1, CCL25, P2RY1, USP53, TG, HPCAL1, ZNF440, RCBTB1, LRRC37B, CDK19, SAP30L, CLTRN, KRT8, JTB, MAN1A2, ASF1A, BCL6B, POLR2A, CCNC, MGAT4C, VDR, EFNB1, DNAAF1, SLC39A10, AZI2, MCC, RNF40, H1-10, PWWP3B, KIF2A, TMEM183A, ARHGAP22, TGFBR2, DHX35, AUTS2, MS4A1, IGFBP6, EIF4G2, PRAG1, WDR26, CPED1, HLA-DOA, IST1, IL11RA, GOSR1, IL34, SNX20, KLF6, NFAT5, ESCO1, RMND5A, OXLD1, VPS36, PHYHIP, SHOC2, FKBP5, TULP3, MTUS1, EOGT, DNAJB6, ADSS2, PJA2, UCP2, MTMR14, ZNF324, TMEM11, S100A12, ZNF219, MBLAC1, SLC17A1, MKKS, VPS29, YWHAE, PRRC2A, FAHD2B, SRSF9, RBM10, FOXO3, MBD2, WNK2, KAT6B, GMCL1, CALML5, GATD1, FGFR4, AMDHD1, FAM174A, LGI3, HERPUD2, ITGAL, LASP1, RAPGEF2, CES2, ARHGAP24, NAV1, SENP7, FAM149A, FCGR3A, ADH1C, C6, CFAP91, OSBP, UGT2B7, NDUFAF4, APP, FAM53C, ENHO, NUDT4B, TAF8, DIO2, RHOG, ADCY8, ARL15, ARMCX4, PKDCC, HIPK3, CDON, LMO2, SIRPB2, BANK1, BTN3A3, HR, PHLPP1, KDM1B, KRT5, TMEM131, ADAMTS17, DPYSL4, PPP2R5E, SCARB2, KEAP1, ATP5F1C, HEPH, ZMAT2, FMNL2, H2AZ1, NDC80, RAP1GAP, ZNF521, LMF2, GTF3A, MTERF1, ACTL8, FUT8, FAM110B, PCNX4, ATL3, MIDEAS, PITPNM1, LCA5L, CCL19, OGDH, HTATSF1, GAS6, COL8A1, GYPB, RTN4, CCM2L, FAM13A, RNH1, TSGA10, MON1A, CDC14B, STAP2, PIM2, PEF1, SERF1B, DENND2D, HLA-E, BCL3, APBA1, FLT1, DGCR2, TUBA1A, TIPRL, TXN, ZFR, FRK, GPX3, SLC35E2B, SKIC3, CHRNB1, TTC39C, NBR1, BZW1, NDUFB4, NBPF1, ADTRP, SWI5, CHSY1, FCGBP

Column: jitc-2020-002071supp005.xlsx-Cryptic_Peptides-Symbol
Genes (977): FGFR1, SLC45A4, GPBP1, ZNF701, FLT1, NUP214, CYP2B6, MIB1, ZNF432, TMEM184C, HEG1, UBR4, YWHAZ, PRSS16, SEMA3C, MAB21L2, HOXB3, NUCB2, YEATS2, EMSY, MPG, AK6, MFSD2B, NR1H2, TBATA, ATP10D, ACTN1, APBA1, RXRB, NUMB, CD44, RAB1A, CANT1, ELANE, SH3BP5, TSGA10, CUL5, MAFB, POGLUT1, SP9, FUT8, GOSR1, KRT5, TCF4, GDF15, SLC6A4, LINGO1, SLC25A44, RAPGEF2, WIPF1, GZMA, BCL11A, CDC14B, PDE7B, TMEM183A, GPM6B, GASK1B, MLLT3, F7, SAP30L, SRSF11, WNK2, IST1, FGF7, ADCY8, ELOVL7, CNIH1, RPS10-NUDT3, SCG5, ACOT7, ASF1A, EPDR1, PLPP3, PCDHGA1, ADAMTS9, AXL, TIPRL, FAM177A1, CYB5A, SMG6, MYOM3, PPARD, MPHOSPH10, AP1G1, KIF2A, DSEL, PHLPP1, RNH1, MREG, KRT8, ITGA1, PHPT1, SNX13, PDCL, TAF1B, VDAC2, SGMS2, EFNB1, PDZD2, FAM107A, PIGN, CC2D2A, CST7, BZW1, HTATSF1, ATL3, SEC31A, KIF5A, SMOX, ADTRP, MACF1, TAF3, ENHO, ZNF875, ZNRF3, VEGFB, SLC35H1, PRG3, RSPRY1, PTGES2, CTNND2, ATOSA, ARFGAP2, ZNF134, PTBP3, CCDC28A, KRT10, FXYD5, CREB3, THOC6, SGCB, PAQR6, MTERF1, NBPF1, RASSF5, DNAJB6, DHRS7B, H1-10, MAP4, N4BP2L1, LAMB3, CLCN3, ARID2, MRPL24, WDHD1, SRP9, ZFAND6, SLC22A12, CMAS, ICAM2, RMI2, H2AZ1, ARHGAP18, MYLK, ITCH, MIDEAS, COPS2, PITPNC1, TFEC, PKIG, GEMIN6, SHROOM2, RASGRP3, ATF7IP, CD28, FAM120AOS, CTDSP2, LASP1, RASAL2, MCC, FCF1, ANKRD44, KEAP1, FUS, ALDH5A1, NSD3, TRIM2, UBE2D2, MAPKBP1, SEC14L1, ZNF75A, CD34, TLK1, CIDEB, HLA-E, ERI2, ARMCX4, THAP2, ZNF568, ATP6V1D, TMEM253, MBD2, SIPA1L1, FOXO3, WARS1, PARD6B, YTHDF3, TULP3, TMEM131, VPS37B, SHOC2, NRSN2, LDLRAD4, ARL15, WDR26, TGFBR1, KCNH3, KLF4, CDC42SE2, TMEM187, SCGB3A2, NLRP1, SLC39A10, TNFRSF14, OSTF1, AMDHD1, ATP6AP2, MKKS, NDUFA12, IP6K1, VPS36, USP24, AKAP6, PRH1, RUNX1, AHDC1, MANSC1, CTSC, SLC4A11, NBR1, KLHDC3, USP34, NFX1, ZNF440, ERRFI1, CLEC10A, DRAM2, PRAG1, RASSF2, GPATCH1, PIP5K1A, CACTIN, GPX1, GPS1, ENG, MGA, MFN2, TMEM60, TMC8, LGI3, GCSAM, STAP2, ZNF394, RGS5, FGFR4, USP45, MAPK4, JOSD2, CDON, LAMA4, MFGE8, SCD5, TMC4, NUDT4B, GABPA, BRD3OS, C1QB, PEX26, TFG, GMCL1, TMEM11, SOCS4, SUPT4H1, PHYHIP, WWP1, NIPSNAP2, GRN, MTO1, CBLN3, PI4KB, CCP110, FBXO5, DUSP1, SCARB2, ADSS2, EFCAB14, HR, NPLOC4, VLDLR, EMC9, SMPDL3A, RAP1GAP, RIC8A, AZIN1, LTBP2, CDC42EP4, CNTROB, FCGR3A, CPA3, NLGN4Y, OMG, ELMO1, ACSF2, PKHD1, RNASET2, NFAT5, SNCAIP, MBNL2, KANK1, SERF1B, CTCF, FAM107B, DDX3X, ALG14, FBXL7, SNX11, KAT8, MYOT, TRAF2, C1QTNF7, ATG5, DACT1, PLEKHO1, RREB1, TMEM45B, LRRC37B, TBC1D10C, ATP11C, KLRC4-KLRK1, CALML5, N4BP2L2, ZNF324, CHFR, SERTAD2, TXNDC17, GATD1, ZMYM6, ZNG1F, NID1, AUTS2, ATP2A3, CSK, DAAM1, IL18R1, JDP2, PRR14, RPL36AL, CGRRF1, SPOPL, CD27, RARG, DIO2, AKAP19, DOCK1, SLC35E2B, BST2, MED20, PTPRK, DOK4, AHSG, FNDC3A, U2AF2, FKBP5, SMC4, CDH11, RABEPK, CNST, FCGBP, SRRD, SPRY1, ROR1, IL15, AIF1L, KLF6, MUC2, THNSL1, CALM1, KLHDC8B, CTNND1, CHD6, PEAK1, GPRIN3, CSMD1, ESCO1, ZNF730, MBLAC1, ESAM, NIPA2, SRCAP, KRT13, CD24, TUBA1A, FBXL3, MEGF8, ERCC6L2, SSR2, METTL23, SNRK, CRKL, CD14, CFAP161, TGFBR2, LMBR1L, ATP5MC3, SLC26A11, EHBP1, TAOK3, DENND2D, GPX3, EIF4G2, SNX20, DHX35, ZMAT2, SLC38A9, MAPK6, TXN, FASTKD1, HERPUD2, POLR2A, MN1, UBL4B, DICER1, CD2, OGDH, MAPK10, FOSL2, AKR1A1, AFAP1L2, DNAJC14, NEDD8-MDP1, PDCD10, ZBTB4, ARK2N, SNX21, PATZ1, IGFBP6, C6, PLTP, ACTL8, MMADHC, ZNF33B, NPR3, YTHDF1, CCDC159, BCL6B, CES2, FOXD1, SPTBN2, ZBTB17, RPL15, IL34, LY6E, RAB23, IL2RG, C7, PSMC5, ENPP2, P2RY2, CFAP91, BSDC1, FOXN1, B3GNT5, ERBIN, FBXO7, NMRK2, SMARCAL1, RHOG, RPL7A, GYPB, RCBTB1, NDUFB4, MED21, NLGN4X, OR10H1, PNKP, ARHGAP22, TPD52L2, ITLN1, SORBS1, SRSF9, ZNF32, SFXN5, TNFAIP8, SLC26A3, RGS14, ZNF28, UBA5, HNRNPR, NUPR2, CCSER2, AZI2, ZBED8, SMS, HAUS6, MPZL2, YME1L1, CYYR1, GPR137, FAM13A, RBM10, LIX1L, SLC38A1, FAM149A, PIGF, EOGT, NXPE3, USP53, LMF2, GRB14, MYO1C, ZNF521, RAB12, CCDC90B, SDF2L1, TNFSF12-TNFSF13, PELI2, LINS1, SWI5, MGAT4C, GPR35, EEF1B2, CCDC80, GORASP2, PLEKHF2, GAL3ST4, CAMK1D, PRRC2A, STK16, YIF1A, MAST4, ZNF333, RIPOR2, TMEM63C, ASTN1, TPCN2, DNAAF1, EBI3, GGACT, MAPRE3, ERO1A, PEAR1, TPM1, TOMM7, WNK1, UAP1, PLAAT1, TCAIM, OXNAD1, FRMD1, CRISPLD2, VPS8, BATF2, EXTL3, PLAGL1, TINAG, ATG13, TMF1, CHSY1, FRK, SMC3, PLPPR1, DOCK9, MAP3K11, LYN, VPS29, FRYL, C4B, MICOS10-NBL1, EGFL7, YWHAE, RNF10, RAB2A, CD74, SRGAP2, ATP1B1, COL6A5, CDC50A, CREBL2, PITPNM1, CMTM6, ZMIZ1, CLIP1, C1RL, NFATC3, ATP13A4, PARD3, WDR4, APOBEC3F, SLCO4C1, EIF1, TTC39C, TGOLN2, RTN4, P2RY1, ARMH4, PJA2, H1-2, ATXN7L3, CHRNB1, SENP7, CNTNAP2, YIPF3, FHIP2B, SLIT3, PHACTR1, IL6ST, PRSS58, STPG4, TNK2, ZNF750, CALCRL, AP3M1, CGNL1, FAM174A, BIRC2, TXNIP, ZNF518B, PWWP3B, PPP2R5E, SAT2, GREM1, ADH1C, RGP1, INTS12, KRCC1, LMO2, CARD9, CARD8, MS4A1, CCDC47, IL11RA, NCOA2, CNIH4, BCL3, UTP4, PITHD1, JMJD8, MTMR14, ZDHHC4, GCOM1, ZNF614, CYP1B1, SLC39A9, SLC6A6, PSME4, FBXW5, FAM110B, PDE5A, PDCD4, GTF3A, RDX, MON1A, GCNA, TMEM164, POMP, WASHC5, CLEC2B, BCL2, RNF40, CCNC, TSC22D4, OSBP, PPP1R15B, GAS6, CHMP1A, NAA50, BIRC3, CNKSR2, CXXC5, TMEM192, CRYBG1, SBF2, WAPL, CES1, PEF1, ADARB1, HLA-DOA, NUTF2, ELP1, MRPL45, MGAT1, TUBGCP6, MTIF2, ABL1, CD163L1, MMS22L, DEFA5, PRSS8, CNOT7, CYTH2, ADM, LCA5L, TMC5, MPRIP, GDPD5, NDC80, ANK2, HEPH, RNF130, NT5C2, FBXL12, GSDMC, HP1BP3, LOX, PSAP, PHC2, OXLD1, FHL2, ZMYND8, AIP, SEMA3E, TUBB, ELAPOR1, FARS2, SPAST, RNGTT, NECTIN2, PTPRM, PCNX4, GNAS, HAPSTR1, TNFAIP2, LAT2, APOD, FMO1, KDM1B, CYRIA, ZNF146, CSRP3, ZFP36L2, GGPS1, CCDC68, CCDC88A, OCIAD1, MSMO1, TRO, SMOC1, NCOR2, SRGAP2B, ZNF543, FCGRT, MAN1A2, POM121C, ZNF260, PITX1, TRIM73, NPNT, NEDD1, MORF4L2, LAGE3, APOL4, COX20, HPCAL1, PRPF39, DSC2, PTEN, ZNF311, JTB, PIAS2, DYRK1A, VDR, DYRK3, LBHD1, TTLL5, ZC3H11A, FAHD2B, PIM2, MBNL1, PYGB, CENPK, KAT6B, CCL25, NDUFB2, ZHX1-C8orf76, ZNF770, TMEM117, AP1AR, HSD17B4, FKBP4, NBPF14, ITGAL, PLEKHG1, ZYX, EPHB6, FASTKD2, ADAMTS17, TLR1, SFTPA2, CLDN5, APOE, NCAPH2, CD3E, RPA1, TOLLIP, PALMD, HSBP1, SNRNP25, ZNF219, RAD17, TIE1, PCDH7, THSD1, PPP2R2A, TGM1, ARHGAP24, LYST, APP, RMND5A, PLIN2, RNF4, NUMA1, PRDM4, FKTN, C17orf67, KCNQ5, ARHGEF11, DPYSL4, CTNNB1, TASOR, RTRAF, PRMT7, TFPT, SLC25A26, PLEK2, ZEB2, CHST2, GARRE1, S100A12, CLDN19, C8B, TAF8, ACTL10, ERMARD, RNF11, RGS6, RSRC2, TOP1, NCF4, ADCY9, SLC4A2, OGN, CDC27, GPR157, PTGER4, CD163, EIF5, STAG3, CD36, NAV1, RALB, DUS4L, FAM53C, PTPN13, CCM2L, EIF4G1, PTPN11, TANK, RUFY3, UCP2, TAF15, SLC38A10, EMC3, TTC9C, RAP1B, RNF152, MGAT4A, PRKD3, CXorf49, SPG21, CCL19, C6orf62, CIT, PRRC2C, SLC9A1, BTG1, DCN, NR1I2, ATP5F1C, APPBP2, TAOK2, PKHD1L1, NDUFAF4, MORF4L1, CCDC126, ASAP1, AKAP7, SLC30A8, CFAP44, SLF2, ZCCHC18, MTUS1, SYMPK, BANK1, TMEFF2, COL8A1, SKIC3, CNOT10, LTAP1, MSRB3, IMPACT, ADNP, SPARCL1, ZCWPW1, HECW2, BDH1, FBXL4, ATF5, CD79A, PGR, PIGW, ASS1, OIT3, FCGR1A, DESI2, ZFHX3, RRS1, HIPK3, RTL8A, MAX, TG, PPP2R3A, PKDCC, GMFB, CDK19, UGDH, FMNL2, SMARCA5, CLTRN, LRRFIP2, CPED1, SLC17A1, HNRNPK, ELAPOR2, RBM39, STK40, THEM4, DGCR2, CDK4, ATXN1, SIRPB2, CUTA, SLC20A2, UGT2B7, ACVRL1, WNK3, TSPAN18, APOBEC3G, PLS3, ABCA3, BCHE, SYT6, ZNF302, ARV1, USP21, SPSB3, ARPC5, PTPRA, TNFRSF21, LSM14A, ZFR, LGALS8, TTI2, TRIM5, HELQ, KAT6A, TRIM62, BTN3A3, SPATA31F1, PRPF8, TUSC2, NR3C1, PTH2R, PEX16, HNRNPC, MRPS27, IARS1, ST18
